Gene lists read by software from the paper's tables and supplementary files (Rummagene). Names were converted to human gene symbols, whatever the organism studied; row order is not kept.

Genes (5): RPS6KA5, RHEB, IRS2, TSC2, AKT3
Column: v1.xml-Table_2-Gene

Paper: PMC2867666
